Gene lists read by software from the paper's tables and supplementary files (Rummagene). Names were converted to human gene symbols, whatever the organism studied; row order is not kept.

Genes (2419): AACS, AAK1, AARS1, ABAT, ABCB6, ABCB7, ABCD3, ABCF1, ABHD10, ABHD12, ABHD16A, ABHD6, ABI1, ABI2, ABR, ABRACL, ACAA2, ACACA, ACAD8, ACAD9, ACADL, ACADM, ACADSB, ACADVL, ACAT1, ACAT2, ACBD3, ACBD6, ACIN1, ACLY, ACO2, ACOT13, ACOT2, ACOT7, ACOT9, ACOX1, ACP1, ACP2, ACSBG1, ACSF2, ACSF3, ACSL1, ACSL4, ACSL6, ACSS2, ACTB, ACTBL2, ACTG1, ACTN1, ACTN2, ACTN4, ACTR10, ACTR1A, ACTR1B, ACTR2, ACTR3, ACTR3B, ACYP1, ADAM22, ADAM23, ADAP1, ADAR, ADCK1, ADCY3, ADCY5, ADD1, ADD2, ADD3, ADGRB3, ADGRG1, ADGRL1, ADGRL2, ADGRL3, ADH5, ADK, ADO, ADPRH, ADSL, ADSS2, AFAP1, AFDN, AFG3L2, AGAP2, AGAP3, AGFG1, AGK, AGL, AGO1, AGO3, AGPAT1, AGPAT5, AGPS, AHCY, AHCYL1, AHCYL2, AHSA1, AIFM1, AIMP1, AIMP2, AIP, AK1, AK2, AK3, AK4, AK5, AKAP5, AKR1A1, AKR1B1, AKR1B10, AKR1E2, AKR7A2, ALCAM, ALDH18A1, ALDH1B1, ALDH1L1, ALDH1L2, ALDH2, ALDH3A2, ALDH4A1, ALDH5A1, ALDH6A1, ALDH7A1, ALDH9A1, ALDOA, ALDOC, ALG2, AMPD2, AMPH, ANAPC4, ANK2, ANK3, ANKFY1, ANKRD46, ANKRD50, ANKRD63, ANKS1B, ANP32A, ANP32B, ANP32E, ANXA11, ANXA2, ANXA5, ANXA6, ANXA7, AP1B1, AP1G1, AP1M1, AP1S1, AP2A1, AP2A2, AP2B1, AP2M1, AP2S1, AP3B2, AP3D1, AP3M1, AP3M2, AP3S1, AP3S2, API5, APLP2, APMAP, APOE, APOO, APOOL, APP, APPL1, APRT, ARAF, ARCN1, ARF4, ARF5, ARF6, ARFGAP1, ARFGEF1, ARFGEF3, ARFIP2, ARHGAP1, ARHGAP21, ARHGAP23, ARHGAP26, ARHGAP35, ARHGAP44, ARHGDIA, ARHGEF12, ARHGEF7, ARL1, ARL15, ARL3, ARL6IP5, ARL8A, ARL8B, ARMC1, ARMC10, ARMC6, ARPC1A, ARPC2, ARPC3, ARPC4, ARPC5, ARPC5L, ARRB1, ASAH1, ASAP2, ASL, ASNS, ASPH, ASRGL1, ASTN1, ATAD1, ATAT1, ATCAY, ATG3, ATG7, ATG9A, ATIC, ATL1, ATOX1, ATP13A1, ATP1A1, ATP1A2, ATP1A3, ATP1B1, ATP1B2, ATP1B3, ATP2A2, ATP2B1, ATP2B2, ATP2B3, ATP2B4, ATP5F1A, ATP5F1B, ATP5F1C, ATP5F1D, ATP5F1E, ATP5ME, ATP5MF, ATP5MG, ATP5MJ, ATP5MK, ATP5PB, ATP5PO, ATP6AP1, ATP6AP2, ATP6V0A1, ATP6V0C, ATP6V0D1, ATP6V1A, ATP6V1B2, ATP6V1C1, ATP6V1D, ATP6V1E1, ATP6V1F, ATP6V1G1, ATP6V1G2, ATP6V1H, ATP8A1, ATP8A2, ATP9A, ATRN, ATXN10, AUH, AVL9, BAG2, BAG6, BAIAP2, BASP1, BAX, BCAT1, BCKDHA, BCKDHB, BCKDK, BCL2L1, BCL2L13, BCS1L, BDH1, BIN1, BLMH, BLVRA, BMPR2, BORCS5, BPHL, BPNT1, BRAF, BRI3BP, BRINP1, BROX, BRSK1, BSG, BSN, BZW1, BZW2, C1QBP, C1QTNF4, C2CD2L, CAB39, CAB39L, CACNA2D1, CACNA2D3, CACNB1, CACNB3, CACNB4, CACYBP, CAD, CADM1, CADM2, CADM3, CADM4, CADPS, CALB1, CALB2, CALCOCO1, CALM1, CALR, CALU, CAMK1, CAMK1D, CAMK2A, CAMK2B, CAMK2D, CAMK2G, CAMK4, CAMKK2, CAMKV, CAMLG, CAMSAP3, CAND1, CANX, CAP1, CAP2, CAPN5, CAPNS1, CAPRIN1, CAPZA1, CAPZA2, CAPZB, CARM1, CARS1, CASK, CASKIN1, CASP3, CAT, CBARP, CBR1, CBR3, CBR4, CBX3, CC2D1A, CCAR1, CCDC158, CCDC22, CCDC47, CCDC6, CCDC88A, CCDC92, CCNY, CCS, CCT2, CCT3, CCT4, CCT5, CCT6A, CCT7, CCT8, CCZ1, CD200, CD47, CD81, CDC37, CDC42, CDC42BPA, CDC42BPB, CDC50A, CDH13, CDH2, CDIPT, CDK1, CDK16, CDK17, CDK5, CDS2, CDYL, CELF2, CELF4, CELF5, CENPV, CEP170, CFL1, CFL2, CHCHD3, CHCHD6, CHD5, CHID1, CHKB, CHL1, CHMP3, CHMP7, CHORDC1, CHP1, CIRBP, CISD1, CISD2, CKAP4, CKAP5, CKB, CLASP1, CLASP2, CLCN3, CLCN6, CLIP1, CLIP2, CLPP, CLPX, CLSTN1, CLSTN3, CLTA, CLTB, CLTC, CLU, CLVS1, CMAS, CMIP, CMPK1, CMPK2, CNDP2, CNIH4, CNKSR2, CNN3, CNOT1, CNP, CNPY2, CNPY3, CNRIP1, CNTFR, CNTN1, CNTNAP1, CNTNAP2, COA3, COA7, COASY, COMMD2, COPA, COPB1, COPB2, COPE, COPG1, COPS2, COPS3, COPS4, COPS5, COPS6, COPS7A, COPS8, COQ6, COQ9, CORO1A, CORO1B, CORO1C, CORO2B, COTL1, COX15, COX4I1, COX5A, COX5B, COX6B1, COX6C, COXFA4, CPD, CPE, CPLX2, CPNE1, CPNE2, CPNE4, CPNE5, CPNE6, CPNE7, CPOX, CPSF6, CPT1C, CRAT, CRK, CRKL, CRMP1, CRNKL1, CROCC, CRTAC1, CRYL1, CRYM, CRYZ, CRYZL1, CS, CSDE1, CSE1L, CSHL1, CSNK1A1, CSNK1D, CSNK1G1, CSNK2A1, CSNK2A2, CSNK2B, CSPG5, CST3, CTBP1, CTNNA1, CTNNA2, CTNNB1, CTNND1, CTNND2, CTSB, CTSD, CTTN, CTTNBP2, CUL1, CUL2, CUL3, CUL4B, CUL5, CXADR, CYB5A, CYB5B, CYB5D2, CYB5R1, CYB5R3, CYC1, CYFIP1, CYFIP2, CYP46A1, CYP51A1, CYRIA, CYRIB, CYTH2, DAD1, DAP3, DARS1, DAZAP1, DBI, DBN1, DBNL, DBT, DCAKD, DCC, DCLK1, DCLK2, DCTN1, DCTN2, DCTN3, DCTN4, DCTN5, DCUN1D1, DCX, DDAH1, DDAH2, DDB1, DDOST, DDT, DDX1, DDX17, DDX39B, DDX3X, DDX42, DDX5, DDX50, DDX6, DECR1, DENR, DERL1, DGKB, DGKE, DGKZ, DGUOK, DHCR24, DHCR7, DHODH, DHRS1, DHX15, DHX30, DHX9, DIP2A, DIP2C, DIRAS1, DIRAS2, DLAT, DLD, DLG1, DLG2, DLG3, DLG4, DLGAP1, DLGAP4, DLST, DMAC2L, DMTN, DMXL2, DNAJA1, DNAJA2, DNAJA3, DNAJA4, DNAJB1, DNAJB11, DNAJC11, DNAJC13, DNAJC3, DNAJC5, DNAJC6, DNAJC7, DNER, DNM1, DNM1L, DNM2, DNM3, DNMT3A, DNPEP, DOCK3, DOCK7, DOCK9, DPM1, DPP10, DPP3, DPP6, DPYSL2, DPYSL3, DPYSL4, DPYSL5, DRG1, DRG2, DSTN, DTD1, DTYMK, DUSP3, DYNC1H1, DYNC1I1, DYNC1LI1, DYNC1LI2, DYNLL1, DYNLRB1, DYNLT1, ECHS1, ECI1, ECI2, ECSIT, EDIL3, EEA1, EEF1A1, EEF1A2, EEF1D, EEF1E1, EEF1G, EEF2, EFHD2, EFR3B, EFTUD2, EHD1, EHD3, EHD4, EIF2B3, EIF2B5, EIF2S1, EIF2S2, EIF3A, EIF3B, EIF3C, EIF3D, EIF3E, EIF3F, EIF3G, EIF3I, EIF3K, EIF3L, EIF4A1, EIF4A2, EIF4B, EIF4E, EIF4G1, EIF4G2, EIF4H, EIF5, EIF5A, EIF5B, EIF6, EIPR1, ELAVL1, ELAVL2, ELAVL3, ELAVL4, ELMO2, ELMOD1, ELOB, ELP1, EMC1, EMC2, EMC4, EMC7, EMC8, EMD, EML1, EML4, ENDOD1, ENDOG, ENO1, ENO2, ENOPH1, ENTPD5, ENTPD6, EPB41L2, EPB41L3, EPDR1, EPHA4, EPHX1, EPM2AIP1, EPN1, EPN3, EPRS1, EPS15L1, EPS8, ERC1, ERC2, ERGIC1, ERH, ERLIN2, ERMP1, ERO1A, ERP29, ERP44, ESD, ETF1, ETFA, ETFB, ETFDH, EXOC1, EXOC2, EXOC3, EXOC4, EXOC5, EXOC7, EXOC8, EXOG, EZR, FAAH, FABP3, FABP5, FABP7, FADS2, FAF1, FAF2, FAHD1, FAM120A, FAM120C, FAM162A, FAM169A, FAM171A2, FAM177A1, FAM3C, FARP1, FARSA, FARSB, FASN, FASTKD4, FBL, FBLL1, FBXL16, FBXO2, FBXO41, FDPS, FH, FHL1, FIBP, FIS1, FKBP1A, FKBP1B, FKBP2, FKBP3, FKBP4, FKBP8, FLII, FLOT1, FLOT2, FMR1, FN3KRP, FRMD4B, FSCN1, FSD1, FSD1L, FSTL5, FUBP1, FUNDC2, FUOM, FUS, FUT8, FXYD6, FYN, G3BP1, G3BP2, GAA, GABARAPL2, GABBR1, GABBR2, GABRA5, GABRB2, GABRB3, GABRG2, GAD1, GAD2, GADD45GIP1, GAK, GALNT2, GAN, GANAB, GAP43, GAPDH, GAPVD1, GAR1, GART, GAS7, GATD1, GBA1, GBA2, GBE1, GCDH, GCLC, GCLM, GCN1, GDA, GDAP1, GDAP1L1, GDAP2, GDE1, GDI1, GDI2, GDPD1, GET1, GET3, GFAP, GFM1, GFUS, GGA1, GGA3, GGPS1, GGT7, GIPC1, GIT1, GLA, GLB1, GLG1, GLO1, GLOD4, GLRX, GLRX3, GLRX5, GLS, GLUD1, GLUL, GM2A, GMDS, GMFB, GMPPB, GMPR, GMPS, GNA11, GNA13, GNAI1, GNAI2, GNAI3, GNAO1, GNAQ, GNAS, GNAZ, GNB1, GNB2, GNB5, GNG2, GNL1, GNPDA1, GNS, GOLGA7B, GOLM2, GOLT1B, GOT1, GOT2, GPAA1, GPC1, GPC4, GPD1, GPD1L, GPD2, GPHN, GPI, GPM6A, GPM6B, GPR158, GPRIN1, GPS1, GPSM1, GPX1, GPX4, GRAMD1B, GRB2, GRIA1, GRIA2, GRIN1, GRIN2B, GRIPAP1, GRK2, GRM2, GRPEL1, GSK3A, GSK3B, GSR, GSTA4, GSTM1, GSTM5, GSTO1, GSTP1, GSTZ1, GUCY1A1, GUCY1A2, GUCY1B1, GUK1, H1-0, H1-1, H1-10, H1-2, H1-3, H1-4, H1-5, H4C1, HACD3, HADH, HADHA, HADHB, HAGH, HAPLN1, HAPLN4, HARS1, HARS2, HAX1, HCCS, HDAC2, HDAC6, HDHD2, HDLBP, HEATR5B, HECW2, HEXA, HGS, HIBADH, HIBCH, HINT1, HINT2, HINT3, HIP1, HIP1R, HK1, HMGB1, HMGCL, HMGCS1, HMOX2, HNRNPA0, HNRNPA1, HNRNPA2B1, HNRNPA3, HNRNPAB, HNRNPC, HNRNPD, HNRNPDL, HNRNPF, HNRNPH1, HNRNPH2, HNRNPH3, HNRNPK, HNRNPL, HNRNPLL, HNRNPM, HNRNPR, HNRNPU, HNRNPUL2, HOMER1, HOMER2, HOOK3, HP1BP3, HPCA, HPCAL1, HPCAL4, HPRT1, HRAS, HSD17B10, HSD17B11, HSD17B12, HSD17B4, HSD17B7, HSD17B8, HSDL1, HSP90AA1, HSP90AB1, HSP90B1, HSPA12A, HSPA12B, HSPA13, HSPA2, HSPA4, HSPA4L, HSPA5, HSPA8, HSPA9, HSPBP1, HSPD1, HSPE1, HSPH1, HTRA2, HYCC2, HYOU1, IARS1, IARS2, IBA57, ICAM5, IDE, IDH1, IDH2, IDH3A, IDH3B, IDH3G, IDI1, IGSF21, IGSF8, ILF2, ILF3, IMMT, IMPA1, IMPDH2, INA, INPP1, INPP4A, INPP5A, IPO4, IPO5, IPO7, IPO9, IQSEC1, IQSEC2, IQSEC3, IRGQ, ISCA2, ISOC1, ITFG1, ITGAV, ITGB1, ITGB6, ITM2C, ITPA, ITPKA, ITPR1, ITSN1, IVD, JAKMIP3, KALRN, KARS1, KATNAL1, KCNA1, KCNA2, KCNA4, KCNAB2, KCND2, KCND3, KCNMA1, KCTD12, KCTD16, KDSR, KHDRBS1, KHDRBS3, KHSRP, KIDINS220, KIF13B, KIF1A, KIF21A, KIF21B, KIF2A, KIF3A, KIF3B, KIF5A, KIF5B, KIF5C, KIFAP3, KLC1, KLC2, KMT5C, KPNA3, KPNA4, KPNB1, KRAS, KRT1, KRT10, KRT2, KRT5, KRT78, KRT79, KTN1, L1CAM, L2HGDH, LACTB, LAMP1, LAMP2, LAMTOR1, LAMTOR3, LAMTOR4, LAMTOR5, LANCL1, LANCL2, LAP3, LARP1, LARS1, LARS2, LASP1, LCLAT1, LCMT1, LDHA, LDHB, LETM1, LETMD1, LGALSL, LGI1, LGI2, LIN7A, LIN7B, LIN7C, LINGO1, LMAN1, LMAN2, LMAN2L, LMBRD1, LMNA, LMNB1, LMNB2, LNPEP, LONP1, LRP1, LRPAP1, LRPPRC, LRRC47, LRRC57, LRRC59, LRRC7, LRRC73, LRRC8A, LSAMP, LSM12, LSM2, LSS, LTA4H, LXN, LY6H, LYPLA1, LYPLA2, LYRM4, LYSMD1, LZIC, LZTFL1, M6PR, MACF1, MACROH2A1, MACROH2A2, MADD, MAL2, MANF, MAOA, MAOB, MAP1A, MAP1B, MAP1LC3A, MAP1LC3B, MAP1S, MAP2, MAP2K1, MAP2K2, MAP2K4, MAP2K6, MAP4, MAP6, MAPK1, MAPK15, MAPK3, MAPK8, MAPK8IP3, MAPK9, MAPRE1, MAPRE2, MAPRE3, MAPT, MARCHF5, MARCKS, MARK2, MARK3, MARS2, MAT2A, MAT2B, MATR3, MBLAC2, MCCC1, MCCC2, MCTS1, MCU, MDH1, MDH2, MDP1, ME1, ME2, ME3, MECP2, MECR, MEST, METAP2, MFF, MFGE8, MFN2, MGST3, MIA3, MICOS13, MICU3, MIF, MIMS1, MINPP1, MIOS, MLEC, MLYCD, MMAB, MMGT1, MMUT, MNMIP1, MOB2, MOCS3, MOGS, MON2, MPC2, MPDU1, MPP2, MPST, MRAS, MRPL1, MRPL11, MRPL12, MRPL13, MRPL15, MRPL21, MRPL22, MRPL27, MRPL28, MRPL37, MRPL38, MRPL39, MRPL4, MRPL44, MRPL45, MRPL49, MRPL55, MRPS16, MRPS17, MRPS21, MRPS22, MRPS23, MRPS26, MRPS27, MRPS28, MRPS30, MRPS33, MRPS9, MRRF, MSN, MSRA, MT-ND1, MTAP, MTARC2, MTCH1, MTCH2, MTCL3, MTDH, MTFP1, MTFR1L, MTHFD1, MTHFD1L, MTMR7, MTMR9, MTOR, MTPN, MTX2, MTX3, MVD, MVK, MYBBP1A, MYCBP2, MYEF2, MYG1, MYH10, MYH14, MYH9, MYL12B, MYL6, MYLK, MYO18A, MYO5A, NAA15, NAA30, NACA, NAGK, NAMPT, NANS, NAP1L1, NAP1L4, NAPA, NAPB, NAPG, NARS1, NAT10, NAV1, NAXD, NAXE, NBEA, NCALD, NCAM1, NCAM2, NCAN, NCDN, NCEH1, NCK2, NCKAP1, NCKIPSD, NCLN, NCOA5, NCS1, NCSTN, NDEL1, NDRG1, NDRG2, NDRG3, NDRG4, NDUFA1, NDUFA10, NDUFA11, NDUFA12, NDUFA13, NDUFA2, NDUFA3, NDUFA5, NDUFA6, NDUFA8, NDUFA9, NDUFAF1, NDUFAF3, NDUFB10, NDUFB11, NDUFB3, NDUFB4, NDUFB5, NDUFB6, NDUFB7, NDUFB8, NDUFB9, NDUFC2, NDUFS1, NDUFS2, NDUFS3, NDUFS4, NDUFS5, NDUFS6, NDUFS7, NDUFS8, NDUFV1, NDUFV2, NECAB2, NECAP1, NECTIN1, NEDD4, NEDD4L, NEFL, NEFM, NEGR1, NEO1, NF1, NFASC, NFS1, NFU1, NGEF, NHERF1, NIF3L1, NIPSNAP1, NIPSNAP2, NIPSNAP3B, NISCH, NIT1, NIT2, NLGN2, NLGN3, NLN, NME1, NME3, NMRAL1, NMT1, NOLC1, NOMO1, NONO, NOP56, NOP58, NOS1, NOVA2, NPC1, NPC2, NPEPPS, NPLOC4, NPM1, NPTN, NPTX1, NPTXR, NRAS, NRBP1, NRBP2, NRCAM, NRDC, NRXN1, NRXN2, NRXN3, NSDHL, NSF, NSFL1C, NT5C, NT5DC3, NTM, NTRK2, NTRK3, NUCB1, NUCB2, NUCLEOLIN, NUDC, NUDCD3, NUDT2, NUDT21, NUDT3, NUDT5, NUMBL, NUP155, NUP210, NUP62, NUP93, NUTF2, NWD2, OAT, OCIAD1, OCIAD2, OGA, OGDH, OGDHL, OGFR, OGT, OLA1, OLFM1, OMG, OPA1, OPA3, OPCML, OSBP, OSBPL1A, OSBPL2, OSBPL8, OSTC, OTUB1, OTUD6B, OXCT1, OXR1, OXSR1, P4HB, PA2G4, PABPC1, PACS1, PACSIN1, PACSIN2, PAFAH1B1, PAFAH1B2, PAFAH1B3, PAICS, PAIP1, PAK1, PAK2, PAK3, PALM, PALM2AKAP2, PAM, PANX1, PARK7, PCBP1, PCBP2, PCBP3, PCCA, PCCB, PCDH1, PCDH17, PCK2, PCMT1, PCSK1, PCSK2, PCYOX1, PCYOX1L, PCYT2, PDAP1, PDCD10, PDCD5, PDCD6, PDCD6IP, PDE1A, PDE2A, PDE6D, PDHA1, PDHB, PDHX, PDIA3, PDIA4, PDIA6, PDK1, PDK2, PDK3, PDP1, PDPR, PDXDC1, PDXK, PDXP, PEBP1, PEF1, PELP1, PEPD, PEX5, PEX5L, PFAS, PFDN1, PFDN2, PFDN4, PFDN5, PFKL, PFKM, PFKP, PFN1, PFN2, PGAM1, PGAM5, PGAP1, PGD, PGK1, PGLS, PGM1, PGM2L1, PGM3, PGP, PGRMC1, PGRMC2, PGS1, PHB1, PHB2, PHGDH, PHPT1, PHYHIP, PHYHIPL, PI4K2A, PI4KA, PICALM, PICK1, PIGS, PIK3R4, PIN1, PIP4K2A, PIP4K2B, PIP4K2C, PIP4P1, PIP5K1C, PITHD1, PITPNA, PITPNB, PITPNC1, PITPNM1, PITPNM2, PKLR, PKM, PKP2, PKP4, PLAA, PLBD2, PLCB1, PLCL2, PLD3, PLEC, PLEKHH3, PLGRKT, PLP1, PLPBP, PLPP3, PLPPR1, PLPPR2, PLPPR4, PLS3, PLXNA1, PLXNA2, PLXNA4, PLXNB2, PMM1, PMPCA, PMPCB, PNPLA8, PNPT1, POLDIP2, POR, PPA1, PPA2, PPFIA2, PPFIA3, PPIA, PPIB, PPID, PPIF, PPM1A, PPM1E, PPM1H, PPM1L, PPME1, PPP1CA, PPP1CB, PPP1CC, PPP1R21, PPP1R7, PPP1R9A, PPP1R9B, PPP2R1A, PPP2R2A, PPP2R5A, PPP2R5B, PPP2R5C, PPP2R5D, PPP2R5E, PPP3CA, PPP3CB, PPP3R1, PPP5C, PPP6C, PPP6R1, PPP6R3, PPT1, PPTC7, PRAF2, PRDX1, PRDX2, PRDX3, PRDX4, PRDX5, PRDX6, PREB, PREP, PREX2, PRKAA2, PRKACA, PRKACB, PRKAG2, PRKAR1A, PRKAR1B, PRKAR2A, PRKAR2B, PRKCA, PRKCE, PRKCG, PRKCSH, PRMT1, PRMT5, PRMT8, PRPF6, PRPF8, PRPSAP1, PRPSAP2, PRRT1, PRUNE1, PRXL2A, PRXL2B, PSAP, PSAT1, PSD3, PSIP1, PSMA1, PSMA2, PSMA3, PSMA4, PSMA6, PSMA7, PSMB1, PSMB2, PSMB3, PSMB4, PSMB5, PSMB6, PSMB7, PSMC1, PSMC2, PSMC3, PSMC4, PSMC5, PSMC6, PSMD1, PSMD11, PSMD12, PSMD13, PSMD14, PSMD2, PSMD3, PSMD4, PSMD5, PSMD6, PSMD7, PSMD8, PSMD9, PSME1, PSME3, PSMG2, PSPC1, PSPH, PTBP1, PTBP2, PTCD3, PTGES2, PTGES3, PTGR3, PTK2, PTPA, PTPN1, PTPN11, PTPN23, PTPRA, PTPRD, PTPRE, PTPRF, PTPRG, PTPRN, PTPRN2, PTPRS, PTRH2, PURA, PURB, PURG, PYCR2, PYCR3, PYGB, QDPR, QTRT2, RAB10, RAB11B, RAB11FIP5, RAB12, RAB14, RAB18, RAB1A, RAB1B, RAB21, RAB23, RAB2A, RAB2B, RAB30, RAB31, RAB33B, RAB35, RAB39B, RAB3A, RAB3B, RAB3C, RAB3D, RAB3GAP1, RAB3GAP2, RAB4A, RAB4B, RAB5A, RAB5B, RAB5C, RAB6A, RAB6B, RAB7A, RAB8A, RAB9B, RABEP1, RABGAP1, RABGGTA, RAC1, RAC3, RACK1, RAD23B, RALA, RALB, RALGAPA1, RALY, RAN, RANBP1, RANGAP1, RAP1A, RAP1B, RAP1GAP, RAP1GDS1, RAP2A, RAP2B, RAPGEF2, RAPGEF4, RAPGEF5, RARS1, RARS2, RASA1, RASA3, RBM14, RBM39, RBMX, RBMXL1, RCC1, RCN2, RDH11, RDH12, RDH14, RDX, REEP2, REEP5, RER1, REXO2, RGS6, RGS7, RHEB, RHOA, RHOB, RHOT1, RIC8A, RIDA, RIMS1, RMDN3, RNF11, RNF14, RNH1, RO60, ROCK2, ROGDI, RP2, RPH3A, RPL10, RPL10A, RPL12, RPL13, RPL13A, RPL14, RPL17, RPL18, RPL18A, RPL19, RPL22, RPL23, RPL23A, RPL24, RPL26, RPL27, RPL27A, RPL28, RPL3, RPL30, RPL31, RPL32, RPL34, RPL35, RPL35A, RPL36, RPL38, RPL4, RPL5, RPL6, RPL7, RPL7A, RPL8, RPL9, RPLP0, RPLP1, RPLP2, RPN1, RPN2, RPS10, RPS11, RPS12, RPS13, RPS14, RPS15A, RPS16, RPS17, RPS19, RPS2, RPS20, RPS21, RPS23, RPS25, RPS26, RPS27, RPS28, RPS3, RPS3A, RPS4X, RPS5, RPS6, RPS8, RPS9, RPSA, RPTOR, RRAS, RRAS2, RSU1, RTCB, RTN1, RTN3, RTN4, RTN4IP1, RUFY2, RUFY3, RUNDC3A, RUNDC3B, RUVBL1, RUVBL2, RWDD1, SACM1L, SAFB, SAMM50, SAR1A, SARM1, SARNP, SBF1, SCAI, SCAMP1, SCAMP3, SCAMP5, SCARB2, SCCPDH, SCFD1, SCG2, SCN2A, SCN2B, SCN3B, SCP2, SCPEP1, SCRN1, SDC3, SDCBP, SDHA, SDHB, SDHC, SDR39U1, SEC11A, SEC11C, SEC13, SEC22B, SEC23A, SEC24B, SEC24C, SEC31A, SEMA7A, SEPTIN11, SEPTIN3, SEPTIN4, SEPTIN5, SEPTIN6, SEPTIN7, SEPTIN8, SEPTIN9, SERBP1, SERPINE2, SESTD1, SET, SEZ6L, SEZ6L2, SF3A1, SF3A3, SF3B1, SF3B2, SF3B3, SFPQ, SFXN1, SFXN3, SFXN5, SGIP1, SGPL1, SGSM1, SGTA, SGTB, SH3BGRL, SH3BGRL3, SH3GL1, SH3GL2, SH3GLB1, SH3GLB2, SHANK1, SHANK2, SHANK3, SHMT2, SHTN1, SIRPA, SIRT2, SIRT3, SKIC8, SKP1, SLC12A2, SLC12A4, SLC12A5, SLC12A9, SLC16A1, SLC17A7, SLC1A1, SLC1A2, SLC1A3, SLC1A4, SLC24A4, SLC25A1, SLC25A11, SLC25A12, SLC25A13, SLC25A16, SLC25A20, SLC25A22, SLC25A23, SLC25A27, SLC25A3, SLC25A31, SLC25A4, SLC25A42, SLC25A5, SLC25A51, SLC27A1, SLC27A4, SLC2A1, SLC2A3, SLC32A1, SLC38A3, SLC39A10, SLC3A2, SLC44A2, SLC4A10, SLC6A1, SLC6A11, SLC6A17, SLC7A14, SLC7A5, SLC8A1, SLC8A2, SLK, SMAP1, SMAP2, SMARCA4, SMARCA5, SMARCB1, SMC1A, SMCHD1, SMG1, SMPD1, SMPD3, SMURF1, SMYD5, SNAP25, SNAP29, SNAP47, SNAP91, SNCA, SNCB, SND1, SNF8, SNPH, SNRNP200, SNRPA, SNRPA1, SNRPD1, SNRPD2, SNRPD3, SNRPE, SNRPG, SNTA1, SNU13, SNX1, SNX12, SNX2, SNX3, SNX30, SNX4, SNX6, SOD1, SOD2, SORBS1, SORBS2, SORCS2, SORT1, SPCS1, SPCS2, SPCS3, SPHKAP, SPR, SPRYD4, SPRYD7, SPTAN1, SPTB, SPTBN1, SPTBN2, SPTBN4, SQLE, SRC, SRCIN1, SRGAP2, SRGAP3, SRM, SRP54, SRPK2, SRR, SRSF1, SRSF10, SRSF2, SRSF3, SRSF7, SSB, SSBP1, SSR1, SSR3, SSR4, SSRP1, ST13, STAM, STIM1, STIP1, STK25, STMN1, STMN2, STOML2, STRAP, STRIP1, STRN, STRN3, STRN4, STT3A, STT3B, STUB1, STX12, STX16, STX1A, STX1B, STX6, STX7, STX8, STXBP1, STXBP5, STXBP5L, SUCLA2, SUCLG1, SUGT1, SULT4A1, SUPV3L1, SURF1, SURF4, SV2A, SV2B, SYN1, SYN2, SYN3, SYNCRIP, SYNGAP1, SYNGR1, SYNGR3, SYNJ1, SYNPO, SYNPR, SYP, SYT1, SYT11, SYT5, SYT7, TACO1, TAGLN3, TALDO1, TAMM41, TANC2, TAOK1, TARDBP, TARS1, TARS3, TBC1D10B, TBC1D24, TBCB, TCERG1, TCP1, TECR, TENM2, TENM3, TENM4, TFAM, TFG, TFRC, THEM4, THNSL1, THOP1, THY1, TIGAR, TIMM22, TIMM23, TIMM44, TIMM50, TIMM9, TIPRL, TK2, TKFC, TKT, TLN2, TM9SF2, TM9SF3, TM9SF4, TMCO1, TMED10, TMED2, TMED4, TMED7, TMED9, TMEM106B, TMEM109, TMEM11, TMEM126A, TMEM14C, TMEM178B, TMEM33, TMEM35A, TMEM43, TMEM63B, TMEM65, TMOD1, TMOD2, TMPO, TMX1, TMX2, TMX3, TMX4, TNIK, TNPO2, TNPO3, TNR, TOLLIP, TOM1L2, TOMM20, TOMM22, TOMM34, TOMM40, TOMM40L, TOMM70, TOP2B, TOR1AIP1, TPBG, TPD52, TPD52L2, TPI1, TPM1, TPM3, TPP2, TPPP, TPPP3, TPR, TPT1, TRA2B, TRAP1, TRAPPC1, TRAPPC12, TRAPPC3, TRAPPC4, TRAPPC5, TRAPPC6B, TRIM2, TRIM28, TRIM3, TRIM32, TRIM46, TRIM9, TRIO, TRNT1, TSFM, TSG101, TSLIG3A, TSN, TSNAX, TTC1, TTC7B, TTC9, TTL, TTLL12, TTN, TTPAL, TTYH1, TTYH3, TUBA1A, TUBA4A, TUBB, TUBB2A, TUBB2B, TUBB3, TUBB4A, TUBB4B, TUBB6, TUSC3, TWF1, TWF2, TXN, TXNDC12, TXNDC17, TXNDC5, TXNDC9, TXNL1, TXNRD1, TXNRD2, U2AF2, U2SURP, UBA1, UBA3, UBA5, UBAP2L, UBE2K, UBE2L3, UBE2M, UBE2N, UBE2O, UBE2V2, UBE3A, UBE4B, UBFD1, UBQLN1, UBQLN2, UBR1, UBR4, UBXN6, UCHL1, UCHL3, UCHL5, UFC1, UGGT1, UGP2, UNC119B, UNC13A, UPF1, UQCC1, UQCR10, UQCRB, UQCRC1, UQCRC2, UQCRFS1, UQCRH, UQCRQ, UROS, USO1, USP10, USP14, USP20, USP46, USP5, USP7, USP9X, VAC14, VAMP1, VAMP2, VAMP4, VAMP7, VAPA, VAPB, VARS1, VAT1, VAT1L, VBP1, VCAN, VCP, VDAC1, VDAC2, VDAC3, VGF, VIM, VKORC1L1, VMA21, VMP1, VPS11, VPS13C, VPS26A, VPS26B, VPS29, VPS35, VPS36, VPS45, VPS4A, VPS50, VPS51, VPS52, VPS53, VSNL1, VTA1, VTI1B, VWA8, WARS1, WASF1, WASF3, WASL, WBP2, WDR1, WDR13, WDR18, WDR37, WDR45, WDR47, WDR54, WDR6, WDR7, WDR77, WFS1, WRN, XPNPEP1, XPO1, XPO5, XPO7, YARS1, YARS2, YKT6, YWHAB, YWHAE, YWHAG, YWHAH, YWHAQ, YWHAZ, ZC2HC1A, ZFR, ZNF512, ZYG11B
Column: 41598_2020_74694_MOESM2_ESM.xlsx-SupplementaryTable_S2-Unnamed_1
Caption: rescue construct (Fig. 1a,b). SNX4 reduction was also verified by mass spectrometry (Supplementary Table **S2**)  Supplementary Tables

Paper: PMC7588491
